Paper: PMC13753672 (part 56 of 61)
Source: Rummagene, which extracts columns of genes from supplementary tables. Genes are given as human symbols even where the study used another organism, and not in the table's order.

Column: PTR-40-6154-s001.xlsx-Sheet1-Unnamed_192
Genes (2182): UNC45B, MEF2B, TMEM151A, FOS, SIL1, SULT6B1, ACSL6, CASKIN1, GAL3ST3, MEF2A, ACOX1, TGM3, BLOC1S4, SLC2A5, MAFK, BSG, RNF166, LGR5, RPP38, MARCHF10, KLHDC4, PITPNM3, UQCR10, LTB4R2, BDKRB2, TOMT, ORAI2, CFAP184, LETM1, PARD6B, CCDC13, SRMS, SENP5, CLPTM1, UQCRFS1, WFDC3, CLPTM1L, AKAP6, SLC35G3, CCDC117, PRKAA2, CHRM4, AP1B1, ACOT13, ARC, ZKSCAN5, NEURL2, COX8A, STMN1, SLC8A3, CCDC62, TICAM2, MYRFL, SLCO4A1, A4GALT, FARP2, PTPRJ, RSPO2, EFS, SLC2A4, ARHGAP1, SCNN1A, ABHD13, ITPA, RPSA, MYT1, CASQ2, AP5Z1, DCK, NIPA2, ATP6V1F, EPS8L2, HYAL3, NGFR, B3GNT4, CARD14, EPM2A, OXTR, CNTD1, COG8, TMEFF2, ME2, WDR25, PRKX, PBK, CCDC148, HVCN1, ITGA7, CTNNA1, DPYSL5, TMEM185B, EDN1, NIP7, NFAM1, NOS1, CYP26B1, RPL27A, CLTRN, CCNO, LRRC8B, CHRNB2, CFAP157, GCLC, BAALC, RRP12, PKD2L2, SLC17A9, INAFM2, COL8A1, TLE4, SEMA4G, PIGL, MARCHF3, SH3YL1, SHISA8, ENGASE, GTF2F2, MMP25, HHIPL2, LYSET, TRIM69, NKRF, ATG14, ENPP1, ZFPM1, FRAT2, RNF227, BTNL9, IPMK, TMED9, EIF1AD, WDR27, SLC16A10, ITGB2, KRT5, TMEM25, H2BC9, PCDHGA12, HKDC1, IGDCC4, DAP3, ERC2, COL2A1, NPPA, ATP8B3, CASTOR1, TOB1, RPL5, ZNHIT2, FAM89A, COX7A2L, RPL6, TMEM139, POMP, HAP1, RNF25, KCNK5, DNAI4, MYL12B, RPS19, SCUBE3, HSD17B12, ARK2C, PRSS53, GDF9, NAGLU, H4C9, ING1, YRDC, PCTP, SFMBT1, MAP3K7, TNFRSF10B, ZSWIM7, PLOD1, ENG, ECE1, PDZK1, YAP1, RFESD, ELFN1, SEC61G, TMEM220, SACK1H, ROPN1L, RPL31, HECA, TRIM29, MYO1G, SLC30A1, MPG, PSMD8, TEDC2, EIF2B1, NCOA4, GRAP, B3GNT2, PRDM2, TUB, GABARAPL2, MAP3K13, EEF1G, MIP, DDAH1, ASPRV1, ELAPOR2, KLF5, NSMCE3, CDKL3, CCDC181, SARAF, RPS15, NWD1, MGAT2, PIGR, B3GNT3, CLN8, LENG1, AUNIP, PPP1R16B, KISS1R, PIN1, ATP5PD, FITM2, SLC10A3, GJA1, RBM38, RND1, CD80, MYOM3, ITGAM, CAMSAP3, SLC16A8, TNMD, SPTBN4, KBTBD8, ODC1, RPS4X, SLC19A2, HOMEZ, CHST14, NECAB3, EEF1B2, KCNQ1, BFSP1, CHIT1, MRPL52, SEPTIN1, DNAJC30, EXOC8, NINJ1, RAB37, SP7, SLC13A4, NUP42, SOWAHC, ID2, ATP2A1, KIF5A, CHMP5, MYL9, FGF17, TSPAN7, NOTCH4, KLHL21, PTPN11, SYNPO2, PXMP2, SLC4A11, IL2RA, CLCN7, ALDH4A1, ENDOU, KCNK13, LDHD, EXOC3L1, TENT5C, GADL1, CHID1, GPR149, ATF6, TNFSF9, PTPRZ1, SLC20A1, VWCE, CCDC81, PTPRK, TBXAS1, IDI2, HIC1, POLE3, SLC41A2, COX14, PPM1L, DSP, NOD2, AGBL3, DNAH2, CDC34, H3C13, FOXN1, HTR3B, XKR7, TMEM38A, HSF2BP, LRRC14B, DDX20, TMX1, TPM2, MSANTD1, NCDN, LARS2, SH3GL1, GLCCI1, H4C4, KRT8, NDUFA8, KRT80, TSSK1B, UROC1, POLR1G, LTB, TG, SEMA3G, F2RL3, UPK3BL1, SLC7A7, BLOC1S2, PITHD1, RPL13A, ELAPOR1, NID1, CFAP70, HECW1, L1CAM, TMEM179, ODAPH, SNX20, GP5, TSLP, MED29, S1PR4, PPA1, INPP5D, SDC4, EPHA1, BFSP2, OAT, DENND2C, MAST1, LRRC57, EAF2, SPTBN2, TNNC2, ITPRIP, FBXO41, H4C11, CST3, TUBB4A, DNAAF2, GPLD1, CCDC86, TMEM183A, PAQR8, CFAP45, PIGK, AOC2, H4C1, SAG, HAUS4, RPS13, TAF12, ADAM30, FOXL1, CAGE1, PRKN, MOCS3, DQX1, IKZF4, CHPF, CCDC40, TAGLN, NME1, MCM2, SPNS2, LCMT2, TMEM223, PDIA6, MYT1L, LDB3, PGRMC1, ATF3, SNRPD2, DNHD1, RPS12, H2AC11, GPR156, TMEM267, TUSC1, TCF19, SLC3A1, ATP5MG, CYB5D2, COX4I1, RNASEK, PKD1L3, SMCR8, UQCC1, CLDN9, POLR2L, CEP43, GARIN1A, KCTD10, PKHD1L1, TXN2, FAM32A, NHLH1, OTUD6B, BCAR1, TLL1, PDHB, LAD1, SYTL3, MAGI2, HSPBAP1, GTF2B, H2AC20, ETV4, TMSB4X, TMA7, ARHGAP40, SLC61A1, NES, GJC2, DNAJC16, ITGA10, GATA2, HYDIN, SPIN4, CPM, SYTL1, GPRIN2, NPLOC4, HOXC6, PTPRH, RPS18, ESRRB, UCK1, COL8A2, CBARP, NID2, TNFSF18, FBRSL1, BSDC1, ZSCAN18, CDK5R1, FRMPD4, GPRC5A, FZD8, DUSP3, WFIKKN1, RASL10A, TXNL4A, HEXIM1, GALC, PRKRIP1, CREB3L4, RCN2, TSSK4, ANXA5, RASGEF1A, RSPH10B, MMP21, RFC5, WDR20, CERS6, SCG5, UNC13D, PSMB9, IL6, PDE4D, COX19, SCX, SLC12A8, MCFD2, PKP4, DRC2, FBXL18, SRCIN1, MYO16, SAP18, CNR2, GET3, RPS16, SPAG6, LRRC15, TAF13, IGFALS, LRRC14, CRY1, SLC35G2, NOXRED1, HSPB6, PCNA, H3C15, HACD1, RPL22, MCTS2, HSH2D, SH2B3, ARL4D, CSRNP1, TMEM128, MRPL16, FBXL22, RASGRP3, TM2D2, DNAJB4, GIPR, ULK1, S100A2, SPRTN, NR4A3, ABT1, TUNAR, NACAD, STMN4, NOP9, NOMO1, EEF1A1, EPB42, DNAAF19, NR1D1, NFE2L2, STPG3, SLFN5, FBXO33, GEN1, HOATZ, NCF1, RCSD1, SP4, EFR3B, LAMC2, STIM1, ATP6V0B, RNF149, CATSPERD, C4B, CIPC, BMP6, EIF3K, MYO1H, TMED4, RPS15A, SRXN1, DTD2, NUFIP1, NLRC4, WDR89, GUCY2C, ACSBG1, CHGB, ZNRF2, ULBP1, RRS1, NUP62, RPL41, TXNDC2, H3C2, SLC1A2, CLEC11A, B3GALT6, ZNG1A, MEP1A, TGDS, GSTO1, PCDHGB4, RHBDD1, PLEKHB2, HARS1, SAP30BP, NUBP2, TRAP1, RECQL, KDM4D, AVPI1, POPDC2, AIPL1, H4C12, LZIC, NPC1L1, CWC25, UQCRQ, SERPINB2, SLC7A14, FLCN, TTI1, LY75, RACK1, TCEAL7, SCN4A, POLR2A, KCP, PRKCZ, COL20A1, TCAF2, SORBS1, PROCA1, TRPV2, EMC7, ZDBF2, RPL10, NXPE4, TRIM72, TAF7, RETSAT, PNLIPRP2, COX5A, MUC5B, TXNIP, LAMA5, UQCR11, MICOS10, TMEM203, ODAD2, SLC16A2, H2BC18, GPN2, CHMP1B, SPRING1, UROS, TRAPPC2, HMOX1, PTGER1, DLC1, GDAP1L1, NOP2, NDUFB6, ARHGAP27, NUP210L, ST3GAL3, DOK7, ABCA4, GON7, MXD1, HAPLN3, KLHL35, EIF3B, MRPL10, MGARP, COL22A1, CEBPA, EIF3H, PLPBP, RANGAP1, PLA2G6, CNGA4, MRM3, RPLP1, RPL18, RARS1, SAP25, RASGRP2, SLC66A2, DDOST, CPEB3, MYDGF, RHOF, TAS1R1, HYOU1, ATP5MF, RAD9B, SERINC4, NLRP3, DUSP1, COX6C, ETFB, TBR1, WRAP53, DHH, ERV3-1, LMTK2, NATD1, PPP1R42, LMAN2, HRAS, WSB2, CSPG4, ENC1, ALS2, PIP5K1A, MYO15A, DNAJB1, GFPT2, TNFRSF9, PDRG1, KCNE2, IFNA13, LAMP1, CDH24, TPST1, TMEM43, SNRPG, SLC20A2, ASCL2, TRIM17, PINLYP, SBK2, SURF4, APC2, FAM131A, GPR68, AEN, CNNM2, NOP16, LRRC73, ALDH1A3, SGK2, MED18, RUMY1, CDH17, LATS2, LPAR2, LVRN, EGFR, SLC35E3, MRPL41, TMEM236, SRL, RPA1, BNIP5, PTPN22, SV2C, PRKCG, ELL, ANKRD6, TRDMT1, NEK9, ANKRD13A, TECTA, QSOX2, VGF, RPL12, FOXF1, SYNGR1, MAN2B1, KCNH1, RNF19B, SLC1A7, ZXDA, APBB3, HELQ, RAB3B, RPL35, METTL6, PLAU, PRG2, RETREG3, MB, PHOSPHO2, MTTP, DIRAS2, RPS27A, GPR84, FGFBP3, ACTG2, HSPA1L, PTGR1, SLC26A8, SAXO5, RPL36, LPXN, PTGS2, DONSON, KCNAB2, ZBTB42, H2AC13, TOMM6, ANGPT2, UTP23, SPATA32, SLC2A3, SNX11, FGF2, GDF7, SLC39A11, RRP9, FRMD8, FEN1, DGAT2, ITIH5, RRAGC, PSMD4, NOP10, RPL36AL, CDNF, OSER1, CABP4, NLRX1, COXFA4, RPL23A, CCN2, ATP2B3, MED28, RRAS2, SERPINC1, KLHL38, GSDMA, ADGRG2, RHBDD2, PEDS1, FMNL1, MGME1, RPS8, KLHL10, RIBC1, PPEF2, PGLYRP4, LDHAL6B, HBEGF, H3C7, SPX, GANAB, RASGEF1C, NECTIN1, DLL4, NXT1, ICA1L, RPL3, ASB1, DEPDC7, NR1I3, MAFA, FAM53A, NOSTRIN, GPR50, SPATC1L, EDA2R, AVIL, H2BC6, MPV17L, FAM53C, BAAT, TCFL5, GRK1, ECI1, GPR45, ASGR1, PIP4K2C, MYOCD, MUC13, HS3ST6, CILP2, KPNA1, PTPN7, OVCA2, CALR, LGALS1, COBL, HMGCL, TRIM36, UBE2G2, MAB21L1, MESD, PTRH1, TIGD5, RPL34, RPL14, RAB12, CNGA3, RHOD, PRSS16, CDC6, GARIN1B, TEK, INPP5A, ZFR, CITED2, TENT5A, WFIKKN2, UBE2T, RINL, PACSIN1, CYP27B1, TNFRSF13C, ATP6AP1, UXS1, RNF157, NT5DC2, PSMB3, GPR137C, VWA3A, MED27, SLC68A1, TRAPPC6A, PAPOLB, BTBD6, EVPL, DUSP6, NEK10, HDAC9, ALPK3, USP39, PAIP2B, MARCKSL1, PRPF4, CCDC125, ARPC4, NEU1, RRN3, MMRN2, LPIN3, SERF2, GLIPR1, RPL8, KCNJ12, GALR2, FBXO28, TMEM115, HCN2, ASCL3, SEMA4D, GALNT10, LMLN, CD44, SMOC1, GABPB1, ACKR2, GRHL1, DNASE1L3, TFRC, EFNB3, TEX52, ADSS1, RPS27, TPST2, ATP1B2, CCT7, SLC35E4, GPR132, MYH11, SLC25A33, ZSWIM3, PPFIA4, FBXW7, GRAMD1C, SLC4A8, GFAP, ELOA, PPP1R10, BTG2, PLEKHG1, NANOS1, BASP1, GPR62, TNFRSF12A, ITIH2, CALCRL, LTBP1, SLIT2, ZWINT, IER3, TFB2M, NELL2, PLA2R1, PECAM1, GFOD2, H2AC19, SLC16A6, FZD6, RPUSD2, ACTA1, CEP295NL, RETREG1, RASL10B, CHRNA1, SHMT1, TMED8, ARHGAP44, NME2, TAFA2, RNF10, FSCN2, RC3H1, DYRK4, SERPINI1, WWTR1, HADHB, SERPINE1, NKIRAS2, RPL30, GASK1B, SGCA, GNAL, TDRD6, AFG2A, ERCC1, BACH2, TLCD2, CBS, DLGAP1, UMPS, IL23A, NIFK, BBLN, RPL11, PIP5KL1, RPS24, ANTXR2, DRC9, MCTP2, TRIM66, TRAPPC9, TIMM17A, SPI1, POLR2F, BPGM, STRAP, FBXO47, P2RX7, TMEM116, PPP1R3F, FERMT3, CNN1, MAD2L1BP, DR1, TFPI2, SLC25A25, IL33R, GBP5, VPS11, NPFFR1, KLB, PPCDC, DNAH10, ESRP2, MANF, RPL37, HPX, LOXL1, RNF222, CCDC8, HCN4, EPHX3, S100A11, EPHX2, PEX6, HTR7, APOH, RND3, GARIN5A, TGM2, BUD23, STK32A, RPL7, TMEM255A, ATP1B4, BCL2L15, SAC3D1, PVR, PLEKHG6, BAIAP3, RPL26, SBK1, SLC12A4, RHBDL1, H2AC6, CLDN6, CNST, TMEM91, PLA2G3, VMA12, NCBP1, SLC8A2, JAG2, RAB44, BOP1, PDIA5, ALB, MYL6, CLBA1, HECW2, SHC4, MGAM, GPR107, TFCP2L1, EARS2, THY1, AP2A1, MC1R, BRF2, ATP9A, TAS1R3, JADE3, TMEM156, H2BC14, MED21, PCDHGA11, POLK, DNAJB9, PRDX2, HDAC1, TUFT1, ATP5MJ, TBX2, SPATA13, GFI1B, MYBL1, GLUL, TTBK1, EIF4A3, PRDX1, NANOG, KCNJ14, TAP1, PCSK7, AMD1, PRR7, ZFAND2A, NDUFA3, THAP6, CCL4, DHDH, RAVER2, TLR7, COQ10B, GTF3C6, ARL14EPL, PIWIL2, GIPC2, IQGAP2, FOSL1, BSN, DMKN, RAB5IF, GP1BA, CUBN, NPRL3, RPL10A, SPTB, TEX14, SNCG, TRPM6, A3GALT2, PDZD2, TMEM202, RPS25, FAU, FBXW10, LCT, RNF225, ESD, CMYA5, GLRB, PRDM14, CERK, NEUROG2, DUS4L, APMAP, MSLN, RDM1, RIPK4, PHKG1, ARID3C, PRR18, NUCB2, SPAG5, CISD1, NHP2, SCHIP1, RBM15, PCYOX1L, STXBP2, MBOAT2, TMEM63C, RPS5, GDF15, CREB3, VWF, URM1, SPDEF, EBF4, TRPM2, FLNB, DUSP14, CCT6B, S100A6, RGP1, PLEKHO2, UFSP1, IL16, TRPV3, PLCH1, PPP1R2, TSSC4, LBHD1, RPS10, PRSS35, PTPRN, MYL12A, SEMA7A, THEMIS2, PLOD2, TMEM184A, SYNGR3, FUT7, B3GNT6, SNU13, COX6B1, H4C14, ANKDD1B, RPL27, HIBADH, DHFR, P2RY2, JMJD4, APOE, ACER2, TPD52L1, CHKA, PTPRN2, CNKSR1, TTLL11, IQCN, RPS21, P2RY6, KCNF1, TIGAR, H3C10, FOLR1, DDN, TRIM7, PRRT3, ALOX15, LSM5, PTP4A1, ARL4C, DUSP28, PLCD4, SLBP, EIF3F, IRS2, INKA2, PPP1R15A, S100A4, ELOF1, NIPAL1, SLC16A11, HDC, TTC36, RPA2, GTF2H5, MCM4, DNAJB13, CACNB4, MFGE8, LRRC24, PHACTR4, CGRRF1, H1-5, KLHL30, ANKRD61, ATP8A2, DNAJC22, LACTB, RPL24, SARM1, BUD31, DUOX1, USHBP1, TSSK2, TMEM134, H1-3, FGF18, TSPAN33, PRKCSH, FER1L5, CDKN1A, PTGES3L, MDM2, FASTKD3, APOLD1, NDUFA1, JAGN1, RPH3A, PSMD2, ETFRF1, RPL32, CX3CR1, PAK1IP1, DNAI7, ADORA2A, F2RL1, GJB3, MTO1, FASLG, ZNF750, NECAP2, NCAN, ROBO3, DUSP2, DCT, TOX4, NECTIN4, ORC6, NPTXR, MYOM2, RPL37A, FANCB, NDUFA11, CTSW, GPR20, PLAUR, GCC1, LAMC3, KCNJ10, SDCBP2, MAFF, ARL6IP6, ITGB6, GADD45G, AKIRIN1, FUCA1, TRANK1, SEMA6B, DLG2, GPAA1, PRIM2, RPL4, TUT1, MRPL17, ERCC3, DNAH1, MYCBPAP, LHFPL4, POLR2D, DNAJB11, ASB4, PPAT, PDE12, DBI, MREG, SYNGR4, TIMM8B, RPN2, TINF2, RPL19, ANAPC15, PHTF2, PHYHIP, MYBL2, NYX, POLR1E, SLC13A3, CCDC88C, HSD17B7, AMPD1, ZNF394, NTMT1, CAMK2B, RBM15B, H1-4, MUL1, OBSCN, PCNX4, ADK, CHRNA4, ALOXE3, RPRD1A, KBTBD6, TNNT2, SLAMF9, HAVCR2, CCDC116, CPNE5, ZMAT3, ACAD10, FBXO48, HTR1D, KLHL41, CILP, ITGA8, MANBA, ZBTB32, NECTIN2, TAF6L, CDCP1, SLC5A5, LHX9, NSF, WWC2, WNT9A, CPD, LIF, LAIR1, PCDH9, SDE2, E2F7, FRAS1, ATP5ME, HSPB8, GPAT4, PON3, BLCAP, ARRDC3, CD79A, LYRM7, LAG3, TFIP11, CSHL1, ITPRID2, CHCHD4, DENND5B, DEGS2, MYL11, NOLC1, SCML2, CRIM1, TKTL1, PAK6, RPS9, MICU3, UBA52, ALDH8A1, FOXJ1, TRIM43, CELSR1, CHRNB1, ARPC5, MRPS6, GNAT1, TXNRD1, MYO5C, MRPS23, TMEM129, TOLLIP, TRPM5, TSPAN18, HNRNPC, ESPNL, JUND, ERRFI1, LOXL2, HMGA1, PRKAR1B, ABCB11, RNF34, TCTA, LIN52, KCNK4, SIGLEC1, CTDP1, IFITM5, FGD3, TNFSF13B, TCF15, COTL1, JPH2, MAP1S, TGM6, SMYD1, CERS3, COX7A2, GRIN1, RPL29, PITRM1, PIGV, SACK1G, RPL15, SPMIP11, SMG5, MED26, ACTN1, PMEL, NLRP6, ITK, MAP1LC3A, RNF223, LRRC70, DHX37, BTBD10, MECR, H3C8, FHL1, KCNMA1, TTC13, ABCC2, SHB, ECM2, TIMP2, PLCB2, BICD2, SLC25A44, RPS23, TOMM7, EMB, CD63, FGD5, CCDC166, NR1D2, LRRC27, LPAR6, TESK2, NDUFB1, FOXRED1, SCAMP5, ZSCAN10, MTMR10, MARS2, DUSP4, KLHL26, ALPK2, GCH1, ADCY5, STX6, GNAT2, ANKK1, COL4A2, DPP7, P3H2, GTPBP1, COPS9, SLC39A6, OPN3, CINP, TRMT6, TAF6, SEZ6, HSBP1L1, LRRIQ3, OMP, MYOM1, SKIDA1, ORC1, TMEM123, MTCH1, NABP1, SOBP, DISP2, CCDC87, MCM8, NFATC2IP, GPR152, NDUFA2, HES1, ARRDC4, TUSC2, DNAH17, USP50, CNTF, PAQR5, APLNR, ATP6V1C1, BGLAP, DOC2A, TDRD9, ATP6V1E2, SPECC1, CCNDBP1, RPL35A, UGGT1, PIGW, PPCS, SPEF1, ISCU, BPNT1, ENDOD1, RRP36, ABHD17A, IDH3A, CRABP2, TBC1D2, UPP1, DNAH5, FLRT3, STK26, CYB5D1, UBASH3B, FAT2, NT5DC3, SV2B, LIN9, ABCG5, PHF7, HEPACAM, MUS81, SBSN, KCND3, CEP76, ORC2, ZSCAN25, UQCRH, ATP5MK, PYGM, ISLR2, PCYOX1, RPS26, PABPC1L, GREB1, OPN1SW, RPS29, MROH6, PTPRU, AGO4, RAB11FIP4, CCDC15, ERICH1, DCXR, FAAP20, PYCARD, RAD9A, PLLP, OVOL1, PSKH1, DCHS1, DIAPH1, KATNIP, GASK1A, EMC6, LEPR, TMEM121B, SIRT3, AHRR, TMTC2, ZMYND10, RIMBP3, COCH, TPT1, PRPS1, SPOCK2, DDX24, ADD2, MT-ND4L, NCEH1, EXD1, AP1S1, CFAP53, ADRB2, LAT2, PTK6, PPP1R8, AVPR1B, ATP6V1B2, H2BC21, MEX3C, NUDT6, GTF2E1, MYH7B, IFI30, APCDD1, SUGCT, LRRC10B, CCN1, PEBP1, CBX4, NPY4R, SGPL1, CCKAR, LRCH4, FAM186A, PTCRA, S100A14, RPLP0, PDZD9, AGRP, TMEM240, EXOC3L2, GPS1, PGAM5, SLC34A2, TRIO, ACTN4, GRPEL1, SLC6A17, CFAP161, ICAM5, RNF123, EHBP1L1, STAB1, STK17B, DAD1, DNAH6, HOMER1, CCNE2, RPS14, MRPS12, FOXL3, EPHA2, CLCC1, THNSL1, NAALADL1, GLRX5, ACOXL, NPHS1, AIF1L, MYO3B, TNK1, ABHD3, EGLN3, OSBP2, SNX2, GRB10, NPTN, UPB1, NCKAP1L, PROZ, ATP6V1C2, GEMIN6, FAM220A, RELT, ELOVL4, CELSR3, MAOA, EREG, AK2, SPAG4, TTN, EME2, SERPINE2, MTF1, ASB11, STMN3, IL17F, SPRYD4, PLCXD2, MIGA1, S100B, PLS3, CCDC170, SENP2, CYCS, PPP2R2C, ATPAF2, CHAF1B, LARGE2, SDHAF1, UQCC5, KCNAB1, TMX2, NOCT, CD37, CPLX1, TRAK2, IFITM10, CIRBP, GPC1, AGA, MMEL1, UBL7, SELENOF, CDKL1, BOLA3, ANGEL1, DDX19A, FAT1, MCAM, IL31RA, ARHGEF9, OIT3, ABHD4, PCOLCE2, TRAPPC12, BOLA2, FAM180A, GPR157, SPTY2D1, PIM2, ABCB4, PRDX4, TMEM130, PLB1, CTXN2, YBX1, KCNB1, LRP2, PLK3, ATP1B1, RPS6KL1, VPS37B, COL12A1, DUSP15, BSX, NKPD1, SEMA4A, GLYAT, ATP6V0A2, UBAP1, CFAP61, TUBB6, BTBD18, OSCAR, DNAJB5, PPM1G, RANBP3L, PSTPIP1, GADD45B, TRAPPC2L, NRCAM, TMBIM4, ANKMY1, PIDD1, NRSN2, TMEM71, FOXD4, MYO5B, ABTB2, ZFYVE28, ARPC5L, FAM186B, CD164, RGS16, MAGEB3, QPCTL, SLC35D1, PHF19, COX6A1, ZMYND19, KIN, HTR2A, DOLK, LRRC51, ETHE1, PPP1R13L, JMJD8, PLEKHA3, PWP2, TXN, SDK2, HAUS8, RPLP2, SORL1, RBM14, CCIN, SIDT2, LRPAP1, MMP15, RASGRF2, SYT11, MMP24, MAPK8IP2, PTPN18, TIPIN, SSR4, SH2D5, GTF2A1, ASF1B, TBC1D8, RPS28, ST6GALNAC2, HFE, PCDHGB7, MAPK8IP3, PGAM2, TSPAN2, IGFBP7, RPS6, LIMS2, ADGRF5, SLC35F6, MRPS17, RD3, RPL17, VWA5B2, GATAD2A, CELA3B, CLDND1, RPS7, MYO1E, EPOP, NUP50, DPEP2NB, EFCAB8, H3C4, ATG4D, FAM221B, THEMIS, ENTREP2, MCM3, CYP2U1, SLC29A4, MUC2, PTGR2, CARD6, CD8B, ARL5C, SLC11A1, KRT75, H2AC14, TRPC1, CD300A, SMIM15, SAXO4, DNAJC9, PDE6B, ST14, DNAH12, NEURL3, EI24, LGALS7, SEC61B, PLEKHA7, SYNPO2L, FOSB, SCML4, SDF4, AXDND1, IL5, TNNI3K, L3MBTL1, FAM161B, NDUFC1, GRHL2, RPL39, NDUFV1, RPS3, RDH16, TWNK, GPR19, TEKT2, BAG1, F2R, AMH, ADRA2A, GINM1, RPL38, ABL2, SGMS2, RPL28, GCNT2, CD93, TPH2, TOR1AIP2, GAST, SFT2D3, ZFP92, SLC15A4, BTG3, PLAAT3, RPS11, H2AJ, KLHL22, RPS2, BAG3, HTRA1, MAB21L3, PTGER3, GPR4, DEGS1, PLOD3, ALAS1, BPHL, FCGR1A, PTPRCAP, LSMEM1, CELSR2, TOMM40, M6PR, ITGA2, CATIP, TYW2, GREM2, SDF2L1, EXO1, BCL10, KLHL11, DNPH1, SV2A, RPS20, CPNE9, COPS8, NGF, CHRNA2, CHRNB4, BRK1, SACK1C, TMPRSS7, KCNN1, CCDC169, FAHD1, ATP5F1E, SEPTIN4, MPPED1, AMHR2, PDHX, SLC18A1, MDH2, GRTP1, SLC44A3, RPL9, FAM222A, MAPKAPK2, RRAGA, CSRNP2, SLC5A8, FOCAD, MYH3, GAREM2, CCNT1, UPK1A, MFSD11, UTP15, S100A3, RTL9, EXTL3, RCCD1, HRH3, FFAR4, GPR160, STK4, WNT7B, NPHS2, EGR3, MYLK4, ACAN, TTLL9, ATOX1, TMEM132B, ITFG1, TDRP, RNF183, CD74, SYDE2, RBKS, H3C11, CERCAM, CIITA, CCDC63, PGP, RAB43, RBPJL, PWWP3B, RNASEH2C, LENG9, PDLIM5, ACOT8, HSPA14, RPL36A, IER5, NPPB, PIGF, MAK16, NDUFA13, IL11, GPATCH3, JAKMIP3, SPTLC1, MPP4, TNNI1, BRME1, CFAP300, TSSK3, CCNE1, TUBA4A, SNIP1, DHDDS, EXOC4, KCTD13, SIRAL1, FAM89B, YJEFN3, VPS33A, THUMPD3, STK32B, NDUFA7, PADI2, FGF8, CD109, TTPAL, EHD4, H2BC12, TMEM260, MBOAT4, COLEC11, TGFB2, ADCY3, RPL13, SMG8, RPL23, NCALD, ADM, ATP6V1H, FGFBP1, ADPGK, SLIT1, SLA, RPS17, GNA15, DND1, SYT17, FADS6, MINDY3, SLC41A1, PCSK6, SPNS1, TMEM79, TYSND1, MOAP1, ARF4, H3C6, CUL9, CSRP1, SERPINF2, ATG9B, MSH5, MYLIP, CIAPIN1, ADCY10, CREB5, RNF39, PIK3R3, LY6G5B, EAF1, CPE, C2CD2L, TMC8, PKDREJ, GSTT2, CTSD, GPATCH2L, CLP1, MYO1A, RPA3, NEDD8, SLC16A1, TAF4B, KBTBD11, LIX1, NDUFA10, BEST2, TIGD3, UGT1A1, RUNDC3A, MRNIP, ARHGAP45, ACAD11, MINPP1, MUCL3, PTPN1, PHF5A, DYRK3, SFN, SLC66A1, AZIN1, POFUT2, EPPK1, DHX29, ATL2, LRRC28, TRAIP, NRXN2, ABCF2, SLC23A3, SEC14L5, RPL18A, SBK3, FGFR4, ARID5A, TAF9, TBCC, RNF144B, HSBP1, H4C8, ALDOC, S100A7A, TAF10, QSOX1, GRIN3B, COL11A2, CSNK2A2IP, SIMC1, CNBD2, GTSE1, ELMO2, TAPT1, MPZL3, FHOD3, PDE2A, PPM1D, MC5R, ZFP36, CCDC106

Column: PTR-40-6154-s001.xlsx-Sheet1-Unnamed_195
Genes (954): ADGRE5, KLF12, DENND2D, AIPL1, BOK, SMARCA5, H3C13, RABGGTB, DUT, CEACAM1, LCORL, KLK10, TUT4, KNSTRN, BORA, LRRCC1, NOD2, MIF, GRHL1, SFPQ, TASOR, ZGRF1, RP2, MCM8, ARSJ, TUBB4B, RTN4RL2, NCAPH, ARHGAP33, FHL1, CENPM, CEP83, PPP2R3A, PRG2, SAXO4, TUBA1C, CCDC122, BLM, SYCP1, HOOK3, HMGN5, CKAP2L, VDR, NR2F6, COL20A1, UVSSA, MCAM, SSB, IZUMO4, TIMELESS, SPATA24, MYC, CCNB2, SMC1A, ZCCHC7, CCN1, EPRS1, RND1, LZTFL1, LMBRD2, TRIM69, H3C10, RPGR, PDSS1, AQP1, ARID5A, PTX3, EGR2, EXOC5, SPON2, S100A11, BBOF1, TOP1, ACTG2, TIMP3, PARPBP, SOAT2, RANBP1, CASP4, MAN2A1, NDC80, PTTG1, LMNB1, HYCC2, TPI1, STC2, RAPGEF5, LRR1, MIIP, TRIM43B, CDC27, ANKRD26, STAG2, RBM41, CENPC, CEP290, SCLT1, JUN, KIF5B, CHEK1, TPM4, ARHGAP11A, ORC1, RMI2, JRKL, GREM2, ARF4, PLA2G4C, HPF1, CCNB1, APOBEC1, NEMF, TMEM86B, ABCB11, HIGD1A, EEA1, NCALD, MCM10, LPAR4, UPF3B, CALCRL, ID3, HNRNPA3, SYN3, AURKB, NFIB, EGLN3, HSF2BP, KRT83, HSP90AA1, EDN1, GJB5, RAPH1, CDCA8, ARHGAP5, ANKLE1, UBE2C, NTRK3, MCM3, DNM1L, MCUB, TAOK1, OSTN, NRM, E2F2, COPS2, ANO1, VEPH1, EHF, CENPK, BRWD3, H2BC8, SH3TC2, HOXC13, ADGRG6, BDP1, MATR3, DBT, ZFP62, SKA2, GDAP1L1, BUB1, L3MBTL1, RAD51AP1, EIF5B, TNFSF18, AKAP9, FGF21, TM6SF1, LAMB3, ID2, ATF5, PKNOX2, ISG15, CLSPN, HAS2, OIP5, CDCA3, SRSF10, GBP3, SH3BGRL, SAPCD2, RBPJL, CYP11B1, LSMEM2, ACBD5, P4HA1, XKR5, CCL20, STBD1, HSPD1, PGGT1B, TAFA5, NEIL3, DSCC1, FMOD, APOH, ORM1, RBMS1, PHF19, PAX8, SUZ12, BRCA2, SAMD9L, MYBL2, TLR1, ANLN, STMN1, WT1, CREB1, FZD4, SPATA9, SAMD5, ANXA2, ZFP37, PSD3, MARK1, SORCS1, TICRR, SLC1A3, CKAP2, TRIP13, CCAR1, LRP2BP, FCHO2, BDNF, REV3L, CATSPERD, KIF18B, RCCD1, ALDH18A1, SUSD2, ROCK1, MNS1, NPM1, PPARGC1A, NPNT, PCK2, CCDC88A, NR4A1, SPIB, ATOH8, MTBP, AURKA, BRCA1, TERF1, RECQL4, CD46, F8, PRELID2, MCM5, MYCBP, ACTA1, FMN1, CHML, DDX10, RSPO2, FAM111A, EGR3, MIS18BP1, ITGA2, ARHGEF39, NIPBL, NPAS4, CENPT, SHCBP1, KIF4A, KCNN3, SEMA3C, CHM, AP1S2, TMED5, IL6, CAV2, COL28A1, CDCA2, TRIP11, H1-3, NPPB, RELT, MAD2L1, GRIA1, CCDC15, TFCP2L1, NXPH4, PLOD2, PHF20L1, IFIT1, RADX, TRDMT1, FAM135A, TRPV2, SYNGR4, KLK14, S1PR1, LUC7L3, MUCL3, ESF1, SELENOW, ZWILCH, ZNF431, MID1, F11R, CCDC112, FOXN1, LRRC17, FST, GLI1, FILIP1L, TUBB2B, IPO7, DMXL1, ATF4, UNC13C, EMC2, PAK3, FABP5, LCTL, HSP90B1, SHMT2, CEP162, CDKL5, GRPR, MYSM1, MMP17, KNL1, IFI44, SLC24A5, SGO1, MAP1B, RAB39B, WDHD1, RAD50, CCDC186, CARS1, SMC4, RANBP2, ZFC3H1, ZMAT1, KRT19, SMARCA1, BCAT1, UBE3A, RBM25, PLP1, DEPP1, H2AC11, TACC3, APPL1, RRM2, TUBA1A, DUSP14, HP, CENPU, SNAI2, CENPF, TAF15, ESPL1, LCAT, MELK, SPP1, PNN, RNPC3, PRSS53, MND1, CEP295, SLC1A5, THPO, CYB5R1, HROB, LYSMD3, LGI4, LYRM7, ATP2A3, MTHFD2, SLF1, GAPDH, NOP58, CREB5, ARHGEF15, ECT2, SLTM, APC, GRB14, NSRP1, CEP135, LIG1, RAD51C, DNAJC21, PCDHGC4, HDX, IFT74, DGKH, FERMT3, RSAD2, SACS, MKI67, RGS11, CNKSR1, CCDC82, NUCLEOLIN, UBA6, PYCR1, HGF, AHR, NR1D1, GREM1, FMR1, KLHL28, NSL1, PWWP3B, OSBPL8, PHIP, SKA1, LRP2, CFAP210, PNPT1, ESCO1, SPOPL, MICU3, BRCC3, TTC14, ITGA1, ASNS, INHBA, CXCL10, CNGA2, GBP7, RASGRP3, DPF1, SLC16A3, SP4, RAB27B, DHFR, RAB30, DUSP5, CDC6, IGF1, DBF4, PREX2, GCC2, TNMD, SEMA4G, NUSAP1, LUC7L2, THBS1, CYP51A1, CCNF, EME1, SFRP2, SWT1, NAA15, FANCD2, POLQ, SV2A, KIF15, GALE, MBNL2, FAR2, IL1RN, CHAC1, DZIP3, CKAP5, CTH, ABI3BP, CENPN, IRF5, EIF2S2, TSGA10, AXDND1, FAR1, GARIN1B, PRSS27, BNIP3, E2F8, APLN, FAM135B, FOS, PNISR, CDSN, TRIM72, MPHOSPH10, POLE, RIN1, SASS6, TASOR2, DUSP8, CDC25C, PBK, TSPAN2, ADAMTS1, HSPA9, SPC25, GLS, KIF18A, ABCC12, U2SURP, SPDL1, KRT15, GRB10, RNF223, ATAD5, PPIG, AP1S3, ARHGAP18, SLPI, TRAIP, DCHS2, STIL, TARS1, CCDC17, HMGB3, POLA1, RB1CC1, FIGNL1, OXR1, KTN1, LDHA, COL22A1, FNDC1, VPS13A, CAV1, TPR, CBLN3, ADRA1D, PPL, ERBIN, DDIAS, ZNF292, ALDH1L2, PTPN4, KIF14, ZRANB2, COX6A2, TPX2, DIAPH3, PAQR3, OGN, FGFR4, MASP2, ATF3, SERPINB2, CASP8AP2, PKMYT1, TFRC, IER2, SUV39H2, ERO1A, ITIH2, PHGDH, CLU, EFCAB11, GATA3, DLK1, CDKN3, SLC16A6, SLC18A2, TAGLN2, ARHGAP20, SMC6, NPY4R, CNTRL, RPF2, MYBL1, LYAR, PSPH, DCK, KIF21B, CDCA5, NAALADL1, PLK1, HELLS, PPIL4, PIMREG, BAIAP2L1, CDT1, EIF4EBP1, CIP2A, KNTC1, MMS22L, MT-ND6, STK3, ODC1, PLCB4, HERC6, HAUS6, MYEF2, RAD51, TUBB6, ASPM, MTHFD1L, EGR1, ANKRD49, PPP4R3B, IQGAP3, BIRC5, MX2, SMC5, FSBP, PFKL, P2RX3, RORA, ZBTB41, NRBP2, CHST3, PBRM1, MTFR2, UCHL5, TYMS, NEK2, TMTC3, TMEM184A, PSIP1, KIF11, L1CAM, FAM199X, MARCHF7, CCDC39, DDX60, PCM1, NPR3, CACYBP, BUB1B, TSLP, DYNC2H1, RAD54L, DEPDC1, LRIF1, SMC3, CX3CR1, ANKRD12, FANCB, SRSF1, ADAMTS5, PALM3, ELOVL6, FBXO48, ANGPTL6, BCLAF3, PRPF39, SPC24, ULBP1, CHMP4C, RGS2, GRHL2, CDC45, HAT1, MT-ATP8, SLC12A2, GSTT1, EIF3A, PLK4, SEMA3G, FXYD5, ATP11C, KLF6, MCM4, VCAN, H4C11, CEP55, NOP56, SERPINE2, CHTF18, CEP112, CD2AP, CWF19L2, CCDC18, KIF22, C4B, BOD1L1, FAM162A, BTBD8, PAPPA2, RAB3B, H3C2, ACOT2, PIK3C2A, TCF19, ODF2L, TBC1D31, NEXN, TMEM45A, LRCH2, DRP2, CHN2, DDIT3, DUSP9, MTM1, PCLAF, CSPP1, RACGAP1, ROCK2, GDA, CELF5, PASK, BCL11B, ECSCR, TIPE1, USP18, ETAA1, PRSS22, KPNA2, PLB1, JAG1, CLMN, PSD4, UNG, ATR, HASPIN, NOL8, CRIM1, CDC20, STC1, SLC7A1, SPAG5, HMGB2, FOSL1, CLOCK, NASP, LFNG, CNTLN, RGS16, CCDC66, SEPTIN7, MX1, SLC7A5, TBC1D8B, PLK2, ABCA4, SELENOH, CCDC34, CDYL, RARRES2, RAD54B, CENPP, MYO9A, VLDLR, SLK, DEPDC1B, SGCD, NBEAL1, BRIP1, UHRF1, KRAS, ZAN, RASSF2, TEK, KIF23, CENPA, ENO1, WNK3, PDE1C, NLRP2, FBXO5, RSF1, XK, TUBA1B, KIF2C, PRC1, BARD1, ID1, GPBP1, UBE2V2, CDHR1, DEK, TCF4, SKA3, H2BC6, CEP170, G2E3, PRR11, POLE2, PCOLCE2, ZDHHC21, KIF20A, NCAPG, PSMB9, REXO2, ME3, OSR1, TUBB, DNAJC2, CHRD, ENO2, KIF20B, RBM20, PCMTD1, FGFR3, CCDC163, TSPAN18, TRAF1, SMC2, PLXNB3, LRRC55, MLF1, RIF1, GMNN, FOXM1, EXO1, UGGT2, SCOC, PRRG1, MSH5, CENPH, CIART, INCENP, TOP2A, HK2, FYB1, ODR4, ASF1B, RO60, KRT16, KRT13, HLTF, E2F7, EFCAB3, TK1, RBBP6, CCNA2, HMMR, RGS8, PGK1, PRPF40A, SLC7A11, AUNIP, FGFR2, PCF11, MUC2, WFDC12, TSSK4, ATAD2, CENPE, CENPI, PDK1, SEC62, LONP1, CENPQ, PLEKHA4, SCAPER, CLDN19, IGIP, TOP2B, RESF1, XPO1, HAUS3, ISM1, DYNLT3, TUBB3, PRKG2, CSF2, CIT, GDF15, MPHOSPH8, AK4, WNT4, PCDH18, SLAMF9, MTCP1, ESCO2, ERRFI1, FHL2, MXD3, MASTL, CNGA3, PRIM1, CDK1, NR2F2, BRAF, ACSL4, FXYD3, RBM26, SCAI, RBL1, LRRC14B, GEN1, PGBD1, FAM169A, ARID4B, AKAP5, PI15, SUCO, PDE1A, PSAT1, CBS, P4HA2, NOTCH3, DNA2, CCNE2, IDI1, PPP3CA, PGAM1, WASHC4, TTK, KIFC1, SH3RF2, F5, PTN, NCAPG2, TRIB3, PARM1, MANEA, TMSB4X, PIF1, GPT2, TMEM154, ANKRD37, DLGAP5, FANCA, PDS5B, ARHGAP19, TGFB2, CYP4B1, BCLAF1, TNFAIP6, STON2, ARHGAP29, ATRX, DKC1, WDR72, TSPYL4, ERCC6L, SERPING1, RBBP8, PPP1R1B, FAM124A, LXN, THOC2, RASL11A, YES1, SCG5, IL1A, AARS1, DTL, NCAPD2, PAPOLB, TNNI3, PIBF1, DACH2, GINS1, UPF2, MAP2K6, IFIT3, TROAP, DHRS9, TAGLN, FUBP1, PRP4K, ZBTB18, ANKRD1, WWP1, NUF2, ORC4, KIRREL3
